Paper: PMC7646093
Source: Rummagene, which extracts columns of genes from supplementary tables. Genes are given as human symbols even where the study used another organism, and not in the table's order.

Column: mmc13.xlsx-Table_S3E-Unnamed_1
Caption: Supplementary Table S3DIA data for PCa cohort. A. Clinical information for PCa patients analyzed in the DIA experiments. B. Sample information for the 24 samples. C. Protein matrix generated using CiRT strategy. D. Protein matrix generated using SiRT strategy. E. Differentially expressed proteins using CiRT. F. Differentially expressed proteins using SiRT. Note: Patient A1/P7, A2/P49, A3/P51, PN-4: each had one biological replicate
Genes (1542): IPO9 THRAP3 DTX3L RSRC2 STARD10 SYPL1 DPP7 PDXDC1 AVL9 TM9SF4 CAVIN1 STOML2 GSTK1 PSMD13 PREP ABCF1 GATAD2A EIF5AL1 PSMC4 MARCKSL1 RPL17 EWSR1 ASRGL1 PFDN4 PGM5 ARFGEF2 MRPL10 LYPLAL1 LIMA1 MRPL19 PDHA1 NOP9 ZC3H11A ANP32A PSMB2 PFKL LIN7C GUSB OLA1 PMPCA CRNKL1 HYPK MAP1A SNCA KHSRP DOP1B COX7A2L NDUFAF2 COPS5 ABHD10 NDUFA9 DYNC1LI2 COPS6 NHERF2 REXO2 DLGAP4 CYC1 EEFSEC RAB3C RAB13 RUFY1 CNP SNX1 FLNC DRAP1 CYCS TSLIG3B RPS28 UBQLN4 TUBB4B ATP6V1C1 PCBD1 ATP1A2 NAGA AIMP1 SARNP PAIP1 NELFE TARS2 SGTA NOP56 CUL5 PGM2 PNN CFD MRPL9 OLFML3 NUP210 COQ7 UQCRQ DCAF7 VPS51 SAR1A ENSA SYTL1 PFDN5 USO1 NUCB2 RARS1 PRKG1 TRIM28 ACP3 EIF2B3 SCAMP1 SRPRA PRPF31 YBX1 FNTA PLAA CFL2 HMGB2 NOP58 SLMAP GBF1 UQCC1 IDI1 CSPG4 ACY1 B4GAT1 DDX56 MRPL14 AASS COG4 SRSF9 RAD50 TKFC STAU2 EIF2S3 MRPS31 CTBS IAH1 AP1G1 ATP2C1 BROX MBNL1 OTUB1 FIS1 TMED9 PIR CD63 HNRNPDL NHSL3 RANGAP1 COQ8A DNAJC5 HAGH EIF4EBP1 TMX4 FKBP3 PPP5C PTK2 OGA ENTPD5 MRPL24 SIRT5 VWA8 PDIA4 NT5C2 UBA6 PRRC1 TGFB1I1 MTX1 CCS ABCF3 SLC9A1 UBQLN2 CTNNBL1 ALDOB CMPK1 AK2 NCBP1 FAF1 ATP6V1A TBL3 EEF1E1 VPS28 PIN4 DHX15 SEPHS1 TPD52L1 NUP62 HNRNPUL1 VWA1 PAXX LIG3 HNRNPLL DHRS7B PDE4D XPO5 GALNT1 UBAP2L DDX23 RBP4 GFPT1 CPSF7 NIPSNAP3A DHRS4 AP2S1 GLUD1 SEL1L BCLAF1 AKAP1 HACD3 CARS2 SLC4A4 CLINT1 EMILIN3 DNPEP NDUFA7 C1orf116 DMD ITGA7 PDGFRB SPRYD4 SFXN2 HSDL2 PSMD14 PGLS MPST MRPS30 VCL NPTN TMED10 CSNK2B GCDH NHP2 JUP LUC7L3 RBBP7 BKGD PMVK CD47 PSMC2 LRRFIP1 PSMB5 FAM120A ALDH6A1 DSG2 IMPDH2 MGST1 EIF5B HOOK1 RPS20 KLK3 GATAD2B C8orf82 HCFC1 CCT7 TUBB RELA EML4 UFL1 NDUFS7 ALDH7A1 MRPS14 TARDBP HID1 FGA RBM25 NUP98 GNS BCAP31 APOD RAB27B LAMTOR3 NUP205 COX5A SRRT GALNT2 FHIT PCCB MPI ATP5PB GCA JPT1 MRGBP CTSA BTF3 ACADSB NUCB1 LARS2 PSMC1 MYEF2 CTPS2 STAU1 DIAPH1 AFDN DEK MYO5A TWF1 SCARB2 GLS ARF4 EIF3F ILF2 NME3 RAB25 PTPN23 SRSF4 HEBP1 COL3A1 ACLY RPL36 ASL SRSF6 SNRPC HEATR1 RTN3 IDH2 DNAJA1 RPS21 WDR18 TBCA CHP1 JPT2 PSME2 NPNT MAP2K1 XRCC1 BCAT2 NDUFA12 CLTCL1 OPLAH FECH SMARCA2 CCDC6 ARFIP2 SKIC3 ISCA2 RAB27A HNRNPR SCFD1 NDUFB1 DNAJB2 YIPF5 ABCE1 HNRNPK PPCS RSL1D1 LYPLA1 NAGLU MFF APIP SNW1 TRNT1 SMS FEN1 SCRN2 CHMP4A CBX1 NDUFS2 COPG1 FKBP4 EBNA1BP2 TMEM33 NFU1 RAB14 LACTB DTD1 EIF3L CTTN COASY CNOT12 TNPO1 GAA USP7 MCCC1 SF3B4 RRP1 MTDH MTAP HSD17B12 CSK MAOA MSI2 AP3B1 AMACR PSMB3 NDUFS6 DFFA NUP107 UROD HLA-C PSMA3 APEX1 HNRNPL UBE2M PLCL1 PFKFB2 PNPT1 EIF3I SCAMP4 MOGS LAMTOR2 SLC12A2 FUCA2 PCYT2 DPYSL3 IVD CBX3 STIP1 CUL4A ABI1 C8A FUCA1 PDCD5 PMM2 CNTN1 DDI2 SORBS1 SPTBN2 DBR1 U2AF2 VPS29 GMPPA FKBP15 TBL1XR1 ELOC RBBP9 ADNP MRPS11 SRSF1 FNBP1 PKP1 TMED7 COQ6 ATXN2L DHX30 ACSF3 RPS18 PDHX NAA15 PNP WDR82 GTPBP4 LCP1 HMGCL PODN PRPSAP2 DYNLT1 WBP11 PPT1 SNAP23 APCS GFUS ASMTL CTNNBIP1 THOP1 RPL13A CDC5L TIMM10 GNPDA1 MCAM ALCAM ITPA SET ARL6IP4 RHOG SMCHD1 ACACA APOO TLN1 SART3 PTGIS PCK2 SF3B6 CPSF6 VPS45 KIF2A PCCA SRP54 IDH1 NELFB PSMD7 PEPD GATD1 HMG20A HS1BP3 KPNA6 PPM1A RPL23A SNRNP70 BSG CCAR2 MRPL49 PSMB4 RPS27A PTRHD1 CAD FNBP1L SRP72 NDUFS5 SKIC2 VAMP2 MAPRE1 WDR77 HM13 TSTD1 BCS1L NHERF1 PDIA5 TRA2A SNRNP200 LANCL2 NAGK SRPRB NAMPT TMEM179B PLXNB2 PITPNB BUB3 SLC3A2 CRYBG1 GPC6 PTPA ERGIC1 COPS2 MAN2B2 HAAO BCKDK MRPL11 BAIAP2 EXOSC10 CGREF1 DDX50 STX16 OXCT1 STXBP6 MON2 SRSF5 MACROD1 FDXR RAB4A PRRC2C ABCC4 HSD17B4 LSR MMUT SHMT1 ENPP4 NDRG1 CPOX ATP1A1 PPL AP1M1 IARS2 CIAO2B ARHGAP18 SMPDL3B RAB1B CHD3 TFG IMPA1 ALDH3A2 YWHAG ATP6V0A1 NEDD4L ATP6V0D1 TRMT10C IPO7 ATP6V1H EPCAM GART SPON2 RCC1 RBM8A NTPCR DCTN4 NASP ENOPH1 NECTIN2 SSR1 SCOC SF3B2 ACOX3 AGTRAP C7 G3BP1 PDLIM7 TRPM4 MRPL13 RDH14 AR DPM1 CCDC86 RPS12 NUDT21 PYCR1 NOLC1 LRRC40 RPS13 SON SLC25A11 ACOX1 FLNB SFT2D3 PSPC1 DAZAP1 MAVS LSM12 PARP1 HP RPL8 PACSIN3 LTBP1 POLDIP2 TRA2B ISOC2 EIF2S2 IGF2R UBQLN1 SCAMP2 PSMD8 GOLGA3 GNAO1 PPAT APMAP CGN NDUFB5 EPM2AIP1 HSPE1 GPX4 STEAP2 CNOT2 FAF2 MYZAP ARF6 GYS1 DNAJA2 MDH2 SEC23IP ITPR1 IRF2BPL MYH11 RBBP4 RABEP1 GTPBP1 NDUFS3 LRPPRC NUDT19 LDHD HEATR5B BAZ1B SLC25A13 TAP2 CXADR ATP13A1 OSBP GAK KANK2 ARMCX3 GPS1 SGCD SF3B3 HINT2 HNRNPA0 ATAD3A NUP93 SLC25A10 SAFB HTT TFAM GOLGB1 HMGA1 SLIRP SEC13 UNC45A CLTA ACP2 ZNF207 NUP35 HNRNPM ECI1 SAMM50 PUS7 CA3 SHTN1 TM9SF3 IARS1 ALOX15B CORO1A CLDN3 SFXN1 NME1 ARHGEF7 NIBAN2 PDCD10 TTC19 SCCPDH PYCR3 COPB1 PSMA1 BCAS1 AP1M2 PSPH CUL3 SELENOP ABAT CHCHD3 MIOS IDH3A FN3K TXNRD2 AK4 COA3 CREB1 SKIC8 PSMD4 BDH1 CPSF1 RNPS1 PSMD1 DLD PRP4K FLNA NCSTN GPAA1 RAB18 FOLH1 NADK2 TOM1 XRN1 EXOSC2 ETHE1 ACSL1 TARS1 HNRNPF TSG101 CYB5R1 NAXD GALNT3 UCHL3 SPR AP1S1 ARCN1 HIBCH THSD4 ELAPOR1 FAAH AGK FLII MRPS10 TAF15 HEXB MCCC2 RBM14 CARS1 TTC1 TOMM22 CAPRIN1 GOLM2 YLPM1 CLPP CAST SEC31A CTH FASTKD4 C1QC SLC7A1 CAB39 PTGES2 CAVIN2 LRATD2 TBL2 EML2 EHD4 NELFA RCC2 GNL3 LMOD1 MESD CYB5B MCFD2 PSMD6 NPC2 FARP1 NDUFV1 GCN1 TSC22D1 CPSF4 GNAI3 STAT6 ZNF638 EIF3D CHD4 XRN2 ATP5F1A BAX EIF4A3 PPA2 PARP9 TOP1 BPHL BASP1 MT-ATP6 HARS1 MRRF ATP9A SCAMP3 RPS4X FN1 GLRX5 GOLGA2 DNAJC8 RBP1 DDX18 DKC1 GPHN PPM1G TPMT KLC2 RECQL TUFM CSDE1 MECR MARK2 PSMA7 DHX36 LARP7 NUBP2 RFC4 HSPD1 AP2A2 RBM12 PC COBLL1 ACTBL2 RABEP2 U2SURP PAFAH1B3 PSAP EIF2B4 MAT1A NUP214 ERP29 CCAR1 PTPRF MATN2 RFC2 SPCS3 SCARB1 TOM1L1 ABCF2 XRCC6 FGB ACSM3 SEC61B HDAC1 FXR1 PDPR ACOT13 UCHL1 UGDH AGA DNAJB1 LMNB1 TKT XPNPEP1 COPZ1 CLIP1 RBM47 SPAG9 AFG3L2 PGM3 PSMD2 TPP1 CPQ PDIA6 PKP2 AIFM1 ISY1 RPS5 GSTZ1 CAB39L XPOT FUBP3 SERBP1 BOLA2 COX5B ARL1 RPL38 GLUD2 EPS15 SIAE LMAN2 PSMC5 COX4I1 PLD3 SMC1A CDKN2AIP SMARCE1 PSMG1 MAP7 FUBP1 EIF3M GFM1 POGZ NDUFB10 GORASP2 CTNND1 C1S NANS EIF3H PRPSAP1 AKR1A1 TXNL1 UFD1 PACS1 SHMT2 NDUFA6 GUK1 DAP NCOR2 RAD23B CCDC124 PRXL2B PBDC1 KIAA1217 RAB3B MAMDC2 LARP1 TIMM8B UBTF PTGR2 AUH EIF2B1 DTNA SNRNP40 SEC23B UMPS AP2A1 VPS26B SUCLA2 ATP5MK ACP1 NUDT9 DDX39B COA6 DPP4 CTBP1 ERP44 SAP30BP ACAA1 USP9X RPS27L QNG1 RPL4 MIEN1 DIS3 APOOL SUPV3L1 MACROH2A1 PRPF40A TPR CMAS CSTB ITGA1 GTF2F1 COPE RPL32 COPB2 GGCT RAE1 GSS PMPCB TM7SF2 MRPL58 DYNC1LI1 MRPL50 CHDH MRPS28 NFS1 SLK ADPRS NDUFA8 SF3B1 AP3D1 DDX24 SNRPA1 RABL6 TJP1 TCP1 LSM6 EXOC4 NMRAL1 PAK2 NSF NDUFB11 HSPG2 LAMC3 KIF13A DHRS7 RPLP0 DDX21 ARSA KIF5C ARFGAP2 LAS1L APRT GLYR1 TOM1L2 PKP3 TJP2 SRSF11 CLASP2 SLAIN2 RAB21 NEDD8 MANBA CPD BCL2L13 ATP6V1G1 MTFR1L PFDN6 ATP7A AP1B1 PDLIM4 ALDH5A1 PRPF8 MARCKS FYTTD1 KLC4 IBA57 API5 SLC25A1 ARL8B GNPNAT1 NUCLEOLIN PAPSS2 TMED4 POR HIP1 ADK RPLP1 SCRIB SYNJ2BP MRPS18B GTF3C1 COLEC12 EIF4G2 RPS6KA3 ARFGEF3 PA2G4 COL14A1 CNOT1 LDHB GLB1 FUS CPE MAGED2 NUDT4 LAMTOR1 KHDRBS1 RBM10 L2HGDH PURB SDHA CBX5 IMMT DNM2 IDUA CSTF3 ATAD1 RANBP1 KIF13B REEP5 NONO GTF2I DIP2B AIMP2 SQOR RAVER1 MRPS26 DIABLO KDM1A CNBP FIP1L1 LGALS1 DCXR ZC3H15 HSBP1 TMOD3 NDRG3 DPP3 GSTT1 PDXK POLR2C LRBA COG1 HEXA COG5 TMSB4X CLTB MFGE8 CES1 DHTKD1 CACYBP PCBP2 TXN2 DUT TNS2 TCOF1 MGST2 RBM4 ATAD3C BTD ATP5PO WDR5 NCAM1 CLNS1A GOLM1 SNRPA RMDN3 NBN GMPPB KLK2 DARS2 ACADL PPOX UBE3C BCKDHB CKAP5 TOMM40 MRPL46 GLG1 MRPS9 MCEE SYAP1 GOLPH3 WNT2B PRDX5 DNAJC9 ATP8A1 PPP1CA ACAT2 YTHDF3 TNS1 LUM COG6 OSGEP AHCYL1 PLGRKT PRKCD CHMP4B HSP90AA1 CDC42BPB VDAC3 NID1 ECHDC2 GFPT2 ALDH18A1 ALYREF RPL18A RPL7A TMED2 SMU1 ECI2 SCP2 PSMD12 CTNNA2 CRYM GSPT1 ACBD3 RUNX2 LONP1 AHNAK2 ATP8B1 GOLIM4 MRPL1 PCNA PRPF6 EIF3A MMAB DTYMK FAU SEC24C MOV10 ACACB ALDH1A2 PML PPP1R12C CIB1 ATP5ME YARS1 CTSL EPRS1 STEAP4 CRAT TEX264 CCT5 ACSL3 CTSS HSD17B11 PSMA4 CASK UPF1 PKP4 MME EPS8L2 HSPB7 ABI3BP ARL2 CTSB MAN2B1 GOT2 NACA2 CALD1 MRPL27 TRIM56 MIA3 RPL35 SNX6 TTC38 HSPB6 ERMP1 EEF2 TOMM70 APEH EGFR NARS1 ARFGEF1 SELENOH NFIB MYLK KGD4 ME2 RAB3D TRIM33 RPS17 BTF3L4 DDB1 SRP9 IQGAP2 EIF3K FLYWCH2 PUF60 HSPH1 DDX42 TECR KRT8 PAICS DLG1 EARS2 DEPTOR COPG2 GALK1 SDF4 LUC7L PEX19 NDUFAF3 TIMM13 ARFIP1 DAD1 GLRX3 C12orf57 CKMT1A NLN GNA13 AHSA1 PTPN6 ANKRD13A ARG2 TOP2B RMDN1 EIF2A TMOD1 ACIN1 PALLD PRAF2 DDX5 TMEM63A SRRM1 FBP1 ECPAS RPRD1B XPO4 COXFA4L3 SUPT5H NSUN2 RANBP2 NENF CSNK1A1 SFN NDUFB3 BAIAP2L1 EFTUD2 NEXN SPON1 TCEA1 MRPL22 ACAD8 FARSB OCLN ABCB6 ADAR TMEM192 LBP RFC5 SF3A1 CDH1 LDB3 DDX46 CTSH BRIX1 FASN MRI1 PITRM1 LSM3 CPNE3 PRMT5 RAB3A IDE MAIP1 NUP85 CUL2 SGSH STXBP3 SIRT3 MRPS2 PAPSS1 SDCBP SAFB2 AARS1 ZC3HAV1 ASPN ACOT7 ETFDH MGMT DMAC2L CYB5R2 ARMC8 RAB3GAP2 ASAH1 VPS16 H1-4 RBM12B SF3B5 RPS11 NOP2 OGDH CLPX RBM19 NUDT5 PGAM5 AARS2 RDH13 RPA1 BCKDHA GNE THUMPD1 MYBBP1A SRSF2 RBM39 TRIP12 FBLN1 CPT1A ADPGK FAM3C PNPO VAMP8 GLA NDUFA2 TOLLIP LARS1 FBL MRPL15 GID8 KARS1 LAMP1 EDF1 GMPS SEC16A THOC3 LAMA4 ITGA3 SMARCC2 SNRPD2 RBM17 MRPL12 WDR13 TUBB2A CANT1 LAMTOR5 RPL19 PCNP NCBP2 WDR12 GSPT2 PDE12 COG2 ESRP1 TPD52 NUDC PRPF19 CD2AP FXN HINT3 PPP1R14B ABHD11 ACO2 HSPA9 HGD CCT8 DBI ACSM1 TTLL12 DSP SYNM UBA3 DCPS CCT3 ADSL NUP155 PABPC4 EIF6 CORO7 SEH1L EEF1A2 UBXN1 SRP68 WARS2 EPDR1 STX7 PRSS8 CD276 CDV3 DRG1 SRRM2 POLDIP3 LSM14A EIF4B PITPNA MRTO4 CYB5A L3HYPDH ANXA6 ATP1B3 IDH3B UBA2 PFAS TXNDC17 SAR1B GAR1 NAE1 COQ5 GALNT7 MRPS27 ZRANB2 TST EMILIN1 GGH RPS3 MSH6 SNRPB HMGB3 WRNIP1 SND1 APPL2 ACTN1 CTSZ ADH1B ALDH16A1 TM9SF2 EPHX2 ACTL6A DNAJC11 ATP5PF HSD17B8 ATP5MG PHF5A MYO1B BPNT2 FKBP5 GDAP1 ATP2B4 MRE11 HNRNPH2 VPS36 HDDC3 CLYBL WBP2 PFKP MRPL38 ZNF512 SNU13 HOXB13 NIPSNAP1 EIF3E UAP1 YKT6 MB DPY30 CTPS1 LETM1 HDHD3 SYT7 UBR4 SNRPF NIT1 NDUFS4 NUCKS1 RDH11 NDUFB8 EIF4E PRKACA HPRT1 RPL27 PRMT1 DYNC1I2 MYL4 STX5 RANBP3 HNRNPUL2 IGSF8 RALA RNASET2 ACSS1 TMT1A ELMOD2 RPL37A GRIPAP1 TIAL1 HYOU1 ANK3 CPT2 MRPS7 MROH1 S100P NOL6 SUCLG1 SARS2 HDGFL3 MRPL52 EIF3J BZW1 HADHA EMC1 PSMF1 POLR2A CHTOP GCC2 COG3

Column: mmc13.xlsx-Table_S3F-Unnamed_1
Genes (2049): FUCA1 SCRN2 GET4 NOL6 EIF2B4 CAB39L OXSM NME3 FLII MYO5A MPI PRPF31 GFM1 EIF2B1 NFS1 MRGBP ACSM1 RAP2B USP9X PPP1R14B AP1M2 LARP1 PLAA MAPK11 DDX39A EPB41 CNBP ETFA CPE PSME3 PLPBP PCBD1 AP2M1 NDUFS2 THUMPD1 ATP5PF IDUA NDUFB5 TUFM RANGAP1 PCYT1A CACNA2D1 BLOC1S4 BCAS1 RAB1B RALBP1 TOM1 SF1 SPAG9 GPX1 DHX30 SRC FUCA2 LCMT1 CASK PCCA BOLA2 NIF3L1 GLYR1 AUH SUPT5H COLEC12 SNRPB AGA CTSB DDX50 PTCD3 CREG1 PRMT5 SLC9A1 EMC4 TPPP3 ACSS1 ABCE1 CSRP1 FGA IPO4 SEC14L2 CAVIN2 FLYWCH2 MIOS COMMD9 YARS1 EFTUD2 NOP9 GOLGA3 CTSH SLC25A10 UBTF CSNK2B PRXL2A PSMB7 MRPL24 GFM2 GFPT1 LSM4 SMAP1 PPP5C PRKG1 SPAG7 MGST2 MB EPCAM TWF1 BTF3 CNPY2 PPP2R5E SLAIN2 COXFA4L3 DNAJC5 PHF5A DDB1 LUC7L HNRNPR PDLIM7 MRE11 RAB5B HPX ACTBL2 JPT1 TUBB4B MRPL22 PDPR ATXN2 ZC3H4 AHNAK2 PRPF8 C8orf82 CCT3 NSUN2 PUS7 AP1M1 DIS3 EEF1A1 AACS ATP2B1 CD2AP RMDN3 POLR1A GCC2 XPO5 SACK1H GMPPA ALYREF RPS15A ATP8B1 SCAMP1 NHP2 LUC7L3 SLC30A9 TIMM13 RELA OCLN YARS2 CSTF2 HCLS1 SUCLG1 LSM8 ARFGEF1 HMOX2 RNPS1 CFD CNOT12 NFU1 CDK9 RTN1 VAMP8 NT5C2 PKP3 EIF3M CDC5L ACACA NELFB STRN IPO5 WBP11 GOLM1 DLGAP4 MAPT STX7 CDH1 IQGAP2 NUTF2 GOLGB1 SEC61B GATD1 GON7 BAIAP2 DR1 ACSL1 EIF2B5 RAB21 THOC3 SRSF10 ARMCX3 LONP1 TMED4 COG7 TM9SF4 BAZ1B IST1 PDIA5 KLC4 APOOL ASRGL1 YKT6 EPS8L2 BSG EIF5AL1 RBBP4 SMARCA5 H2BC26 ARHGAP18 CRK STAM2 SART1 SCP2 HSD17B11 HADH SRSF5 ABHD11 MAPK1IP1L DHX15 ACAD8 EIF3D PSMB4 GRSF1 CREB1 ANK3 VAMP3 NOLC1 COL14A1 ADK FLNB SOD3 STAT6 SLC25A6 SNCA EXOC7 GSR PSMD9 PPP4C DNAJC8 WDR12 BCAT2 CAB39 IARS2 SF3B3 PAK4 PAFAH1B3 TMEM192 TGFB1I1 LMOD1 ACAT1 SDCBP NDUFA9 GNG12 ACADSB XRN2 SORBS1 RAE1 TOM1L1 SAR1B PRSS8 HOOK1 TAF15 CNOT1 MGMT RELCH EML4 HCFC1 MRPS25 XRCC1 NCKAP1 DCPS MYG1 KIAA1217 PLGRKT CCDC50 KIF5C SCAMP3 TBCB TM7SF2 IFI16 IRGQ DDI2 HNRNPK ATP9A TRIM56 MRI1 RANBP1 NSF MSN SHTN1 STEAP4 CHMP4A TXN2 SACM1L PICK1 UBE2K PAFAH1B2 SYK GCLC STMN1 MSH6 SERPINA3 ITGB5 DHRS7B JUP MAP2K2 GOLM2 GLA SRSF6 ACTR1A LGMN NMRAL1 MLEC RPL11 LRPPRC ATAD1 GMPPB ABCD3 ITGA3 RPL28 FXR1 TM9SF3 TXN RANBP3 YIPF5 PTMS ACTA1 COQ8A ITFG1 MYO1D RPS27A PTRHD1 SLC3A2 DARS2 GID8 HEATR1 TNPO3 ATXN3 PTGES2 COX5B EIF3F PRPF40A MMUT DAZAP1 RAB3B RAB3C ANXA3 STX3 STEAP2 NUP98 CEBPZ MRPL53 DNAJB2 IPO7 LZIC HSPA2 RER1 ARL6IP4 GSS THOC6 ENPP4 CAMK1 AFDN TECR FNBP1 NUDT4 NDUFAF2 DHRS4 UBR4 WASHC4 NPM1 SGSH ABI1 BCS1L GGH RAB3D NPC2 COPS5 SCARB2 SET SCAMP2 CAPRIN1 HIKESHI GNL3 ADH1B TMED9 IDI1 APOD LYRM7 MRPS14 FIS1 ALOX15B SAR1A CHDH UCHL1 HTT MAP2K1 GDAP1 PGM5 KPNA6 RBM15 GLT8D1 XPO1 GNE SUN1 GRIPAP1 NDUFB4 RPL7L1 EIF3L NUCB2 RRP12 ASL DCTPP1 LRRFIP2 MRPL15 NARS1 ARFGEF3 LYN ARF5 RPL7 CC2D1A UBA3 NUP155 NIPSNAP1 ZNF326 VPS16 TRMT6 TSLIG3B ADPGK RIDA RPL38 NUP54 ARL2 CRNKL1 MRPS7 KRTCAP3 DYNC1LI1 LASP1 DDRGK1 OSGEP UFM1 SRRM1 FAM162A SAP18 EPM2AIP1 PLBD2 P2RX4 RAB3GAP1 SNRNP27 TMSB4X PCNP CLDN3 CHTF8 RUFY1 CRKL FAM120A PTPN23 CUL3 SNRNP40 SIRT3 FKBP5 LAMA4 SFT2D3 ANKRD13A DPM1 DNAJA1 TMEM214 MOB4 MARCKSL1 MRPS10 NCBP2 CPQ MSI2 PMVK WDR11 ISOC2 SETD7 RBBP9 SPTBN2 MRPS18B RUNX2 TCEA1 NT5DC3 COMT YTHDF3 WARS2 XPOT CYBRD1 MAMDC2 GLYATL1 CDK5RAP3 ESRP1 MFF LMO7 ELOB CPSF1 COBLL1 DNAJB1 CYCS HYPK SYNPO2 TTLL12 SEC13 TOM1L2 UBXN6 BST1 PDHX PFDN5 RFC4 SLK RAP1GDS1 KHDRBS1 BAX GLS SNRPA1 RPA1 PRDX5 CRAT KLK2 NDUFB3 GAR1 CCS KIF2A CORO2A ELMOD2 MIX23 POLR2A GSPT2 EIF4E PYGL CARS2 IQSEC1 PFDN1 IAH1 PM20D2 RPS23 BPNT2 SAMM50 NUP43 THTPA PRKACB CNOT3 GPAA1 GPD2 ZC3HAV1 MTX1 CHMP3 RPA2 RIMOC1 LARP7 LAS1L DAP AIMP2 RANBP2 PPP1CA SDHB LACTB XPNPEP1 MRPS9 TARS1 PKP4 HSDL2 PSMB3 USP48 PFAS SEC24B FAU DHX36 HMGB3 RAB9A UGP2 NACC1 DPP4 NID1 RAVER1 OGN GMFB ANP32B CLINT1 SON RAB35 COMMD4 CTSA NDRG3 PYCR2 PUF60 TAOK3 MOGS HNRNPDL MRPS34 STOM DPYSL3 TPP1 ITGA6 GATAD2B COG1 RAB27A PALLD CPOX PTGIS GNAO1 CSK RSL1D1 PDCD11 ORMDL3 FKBP15 PSMB2 IMPA1 PLXNB2 FDPS GYS1 SRRT WRNIP1 ACSM3 PYM1 COL3A1 ACTR10 SMARCB1 GOLGA5 POR NXN HAT1 TOLLIP NPLOC4 KPNB1 NUDT19 MTHFS HPRT1 NAXE ABCB6 RPS5 HMGN1 CYC1 NLN STXBP3 EPS15 QNG1 NHERF2 HSBP1 TIAL1 MRPL18 RPS24 MYH11 HMGB2 PSMC5 MROH1 MRPL58 RETREG3 LYPLAL1 YBX1 ABI3BP PC CLNS1A CUL2 NES DCAF7 ATP13A1 CCAR1 RAB5A AAK1 DCTD CELF1 ARHGEF7 ZW10 API5 SLIRP FOLH1 LSR DCXR RALGAPA2 WDR18 NUP93 RNASET2 LAMB1 TMEM33 LNPEP KRT73 FDXR TBL3 CNTN1 EIF3E SDHA CDV3 NFYC ATP6V1B2 CTSL GMPR2 ATP5F1D PARN AIDA DPP7 DDX24 AOC3 CTNND1 WDR13 THOP1 BGN SYTL2 SNRPC RRP1 CTSZ CBR4 CAD CACYBP OTULIN DDX27 NFIB PBDC1 FKBP8 PREP GLUD1 EIF3A POLR2B CCDC43 M6PR CXADR ROCK2 RAD23A MRPL21 MFN1 TIMM8B TKFC POLDIP3 IGSF8 RRAS PSMD7 LARS2 GOT2 TAGLN TOP2B ATP5PO NDUFS7 RPS15 SVIL PYCR1 MZB1 AP3B1 ASPSCR1 PDSS2 DOP1B NAGLU EIF2B3 DCUN1D1 RBM10 MANF GALNT3 NUP107 EARS2 PLVAP RFC2 ARCN1 MCAM DDX17 PACS1 TLN1 NIT1 SLC25A11 MAT1A PFDN4 C1orf116 REXO2 GOLPH3L KANK2 RABEP1 ATP7A ZNF638 AAMP RPF2 PCBD2 DNAJC11 MCEE EIF3K DTNA KRT5 AMACR RRP15 BYSL PRRC2C HNRNPD COPG2 ABHD10 GTPBP4 MAIP1 NUDT5 LLGL2 REEP5 FARP1 RPS21 NUP85 STX16 PDXP BCLAF1 NDUFS1 PFKFB2 TRIM36 GCA SF3A3 TOR1A MRPS17 NAXD PLCL1 PARVA STK39 RAB25 SMARCA2 ARL8B CES1 DAP3 CSPG4 MRPL49 NDUFAF3 ALDH18A1 PITPNB SERPINF1 LRATD2 SRP54 HDDC3 HIBCH LSP1 HSPH1 SSRP1 IDH1 RBM17 COG5 HSP90AA1 MTDH DSP UMPS FXR2 ATP5F1C HACD3 WNK1 HAGH TSG101 APRT PPP1R18 CTPS2 DYNLRB1 IRF2BPL PSMC6 NCAM1 NUP35 UBQLN1 IQGAP3 GALNT7 GPD1L RPS29 ATAD3A HSPD1 U2SURP PGM3 ELAPOR1 SUCLA2 NHSL3 RPS19 PSPH EDC4 PPM1G NAA15 ZC3H15 RECQL BAIAP2L1 MYL6 NDUFB7 CSTF3 SORD MRPS23 LETM1 ACSF3 RCC2 MRPS5 EIF4H TPR POLR2C DBT C7 RHOT2 WDR48 RPL15 GLRX5 ALDOC EXOSC8 ARMC1 NFIC CD38 ERO1A PSMA5 SAFB2 S100A4 RPLP0 NEDD8 IDH2 EXOSC10 TBC1D15 ZRANB2 PYGM FTH1 WDR77 PSPC1 STAT3 NENF UQCC1 CSNK2A1 SSBP1 DIABLO MAP1A SUPV3L1 SNX6 MOV10 DCTN4 GGCT PIK3R1 HDGFL3 RPS14 ITGA7 CDC73 VCL LAMTOR3 EEFSEC AP2A1 RBM47 ATP2C1 SMAD2 PFDN6 LARS1 XRN1 RAB10 RPL12 PQBP1 SNRNP200 UQCRFS1 GHITM CDH13 EPHX2 CYB5R1 RTN3 LUM ATAD3C DAD1 PTPRC CLPP FASTKD4 DRAP1 MTFR1L VTN MAPK3 RAD50 OSBP PPOX MSH2 SRRM2 SRSF9 TPD52L1 RBM19 TXNDC12 RPL23 ASAH1 INTS3 PNP AKT1 PPM1F METAP2 PTPN1 RBM8A TRMT10C NOP2 GTF3C1 SRP9 UROD GEMIN5 DRG2 TOP1 SMPDL3B TRAP1 CD276 MRPS28 FAF2 SYNJ2BP GALC IDE COQ7 ABAT MRPL13 PPM1A TOMM22 PMPCB AARSD1 ALDH2 BACC1 STAU1 RBM25 JPT2 SRSF1 CORO1A MRPS22 CIB1 CTNNBIP1 HMGCL BUB3 AGR2 UBA6 SMC1A MGST1 ATP5MK ECHDC2 UCHL3 HLA-DRA NOP58 ENTPD5 RFC5 CLUH MAGED2 HGD CYFIP1 LTBP1 MCCC2 AFG3L2 GLB1 CSNK1A1 SQOR RPL10 ATP1A1 TRNT1 LSS FUBP3 TRPM4 SMC3 SSR1 PITHD1 ATPAF2 C11orf68 APIP FAF1 PRXL2B TMX4 DDX42 EIF5 TMT1A CAND1 EXOC2 NME2 CD47 L2HGDH UBE3C CLTCL1 ENPEP CSTF1 TCP1 RAB4A EIF3H SURF4 TACSTD2 COPG1 PAK2 ATP6V0A1 HLA-DRB1 TBL1XR1 PSMD6 MRPS27 MRPL43 MTOR NDUFA5 CPSF6 ISY1 AVL9 ZC3H11A BRK1 MOCS2 HTRA2 NELFE GSTT1 OCIAD1 SDF4 TEX264 SCFD1 SNU13 SFXN2 MAN2B1 SYT7 NONO HDAC1 SFPQ COG2 GIT1 POLDIP2 KDM1A CLIP1 UBE2V2 PRPSAP1 MCCC1 RNASE4 FILIP1L ENPP1 DSG2 EXOSC6 MIA3 DEPTOR TIMM8A ATP5ME RPS13 ATP5MF SNAP29 MMAA MYZAP ARMC8 CFH SNX9 LRRFIP1 UAP1 NUCKS1 MIEN1 FASN STARD10 FLNA TNPO1 PSMD4 CTSS ATP1A3 CPT2 RCOR1 SVIP TBC1D9B UBE4A UQCRB STIM1 TARS2 TACC1 MT-ATP6 MYL9 AGK SAP30BP EIF6 HNRNPC GTPBP1 PTMA NDUFB9 RAB8A MPST SF3A1 CHP1 HNRNPUL2 PIR EXOC5 RTCA HNRNPM RPS11 TFAM NHERF1 COG4 STX12 KLK3 NCLN MAVS RBM12B UBQLN4 OLFML3 NOL9 NOP10 SMU1 MCFD2 SELENOH CLEC3B LDHB GNS GBF1 OLFML1 COQ6 DBR1 EWSR1 COPZ1 PTPRF VPS45 ACP2 CHMP4B LAMP2 COMMD2 PDK3 SFXN1 TIMM10 VPS26B RPL19 KIF13B NAE1 PPP1R11 SLC12A2 FLNC RAD23B APCS CMBL DHRS7 GART KHSRP ACADM CPSF4 ANP32A SEL1L RPL18A SHMT2 TPMT ABCC1 NDUFA10 SHMT1 SCAMP4 ILF2 PRKCA PSIP1 SSR3 PSME2 PAXX EXOC4 RAD21 AP3M1 MRPS2 METAP1 NDUFA6 TAP1 ACOT13 MRTO4 ATP1A2 NACA2 STX6 WNT2B MIPEP EEF1E1 MANBA ARMC10 GPC6 BCKDHB ATP6V1C1 EPDR1 CIAO2B SLC25A3 MRPS30 PML ARG2 SRSF2 GCDH EMC1 SEC31A HNRNPLL PCSK1N CHMP2B GSTM2 VMAC SMTN ACACB AR SNRPD2 GMPS MRPS11 DTYMK PSAT1 SRP68 NUP50 GAK NKX3-1 RPL30 GALT SF3B1 SRPRA DNM2 GFUS RPS10 WASHC3 PRP4K RABL6 HEATR5B ARL8A ADAM10 DIP2A FOXA1 NUP205 TMED7 FYTTD1 PSMB5 MDH2 EIF4B PSMA1 TRMT112 GALE DDX46 NELFA C4A NDUFS5 COPS2 RHOG ADSL HECTD3 SNCG SRPRB ACOX3 RABEP2 PSMG1 HSD17B8 NR2C2AP C12orf57 CRYBG1 PSMA3 SPON1 RPS7 UBAP2L ISCA2 AP2S1 CTNNBL1 GADD45GIP1 HTATIP2 PAPSS1 RPL27A MCTS1 MRPS35 MECR SMARCC2 HLA-DRB4 BID PPP3R1 RRS1 POTEJ C1QBP COG3 PDCL3 TGOLN2 ADNP CNOT2 TRIM33 MON2 PKP1 FXN DDX39B PABPC4 FN1 CDKN2AIP UQCRC2 ARSA SNW1 WDR44 ALG2 ERP29 NDUFB11 XPO4 NDUFB10 SMAP2 GALNS GATAD2A ARFGAP2 COQ9 NDUFB8 NXF1 TIMM9 LAGE3 LIMA1 RPS28 RBM28 ITPR1 AP2B1 PTPRK IPO9 CCDC86 RBM4 SNRNP70 SF3B4 MRRF WDR37 RTRAF PEX19 TMED3 MAP2 SRP72 EDF1 ARF6 CHD4 HINT2 NUDT9 PSMF1 BPHL PEPD GSTZ1 CCDC124 DKC1 ATP5IF1 ERGIC1 KYAT3 SYAP1 ADPRS STX5 UBA2 NOP56 AK4 UFD1 MAN2B2 NCBP1 SLC25A13 PNPT1 DHX16 MRPL55 SERBP1 AKAP1 EIF5A NAPRT RAB3GAP2 TMED10 SMARCD2 PPA2 ABCF3 RPS17 CLASP2 DNAJC9 CANT1 DTD1 HMGCS2 DDX56 TINAGL1 SPCS1 ERMP1 EIF4EBP1 HNRNPL LDHD PMM2 TOMM40 MTCH2 AARS2 VAMP2 EVPL TM9SF2 WDR5 YIPF4 PCBP2 IVD UQCRQ MRPL48 VPS13C TCEAL4 PPIL1 NDUFA12 TIMM44 NUP210 RUSF1 DNAJA3 RALB MRPL14 PDIA6 SLC25A1 ARAF NIPSNAP3A MRPL19 TPM1 RMDN1 HSPG2 RPLP1 LRBA LAP3 RDH11 PPP1R12C MCU PLD3 MYBBP1A SND1 WDFY1 SNX5 CTBS RARS1 TOMM34 TTC19 SYTL1 CTNNB1 USP10 LIN7C RNF213 KRT8 PCCB ANXA6 PRMT1 NASP GLG1 SFN IGF2R GCN1 NUDT16 VPS28 LAMTOR5 CAPN1 PKN2 SLC1A5 ME2 HS1BP3 GTF2I TMED2 NUP37 TBL2 CGN BKGD DPYSL4 TMPRSS2 GPS1 MTREX CLTB ACOX1 PTGR2 CCAR2 VPS29 CORO1C RPS3 MRPL50 ACY1 PAPSS2 SH3BGRL MYO6 DDX5 PSME1 TRAPPC3 CHD3 SLC25A12 DDX23 CYB5B DMAC2L CYRIA COPE YLPM1 PRKCD UBA5 PSMD13 CDC42BPB PPCS UQCRH UFC1 PSMD14 NECTIN2 G3BP2 EXOSC2 HDHD5 SNRPF MRPL52 RAB27B CCT6B PLA2G7 NFKB1 HNRNPH3 STK3 ACP1 LAMP1 SEH1L ACAT2 ABCF1 CLPX TERF2IP FKBP4 GFPT2 BCKDHA MRPS26 TARDBP U2AF2 MYH14 MRPL9 GOLPH3 RPL35 ARF4 ATXN10 SMCHD1 ZNF207 SEC23B TRIM21 FIP1L1 ELOC FHIT CGREF1 SQSTM1 LDB3 PPAT NUDCD3 NID2 BZW1 MTCH1 PGM2 DDX18 ABCC4 GTF3C5 PPIE OGA GPX4 SORBS2 ELAVL1 TARS3 GNPDA1 AHCYL1 ECPAS TMEM263 CMPK1 ASPH CCDC6 GOLIM4 PSMA7 PIN4 PRPSAP2 ALCAM WDR82 RPL4 ACAD9 RPS6KA3 NIBAN2 AIMP1 CLYBL G6PD APEH APOO NOP14 TTC1 GOLGA2 TMPO PNPO DPF2 ALDH1A3 DNAJA2 DLG1 NDUFS3 PPT1 PDCD10 FKBP3 PDHA1 ACADL SGTA HLA-C PGRMC1 EEF1G LSM12 CSE1L SYNPO TCERG1 FECH DMD OSBPL8 MCM6 DHTKD1 MAOA MRPL41 IMPACT CAVIN1 UBE2L3 PCYT2 TMEM63A APEX1 FNTA ATP6V0D1 SF3B5 TNS1 RBM14 COA3 DIP2B FARSA ACTL6A TXNDC17 FAHD1 NUDT21 EMILIN3 THRAP3 PSMC1 AHCTF1 OXCT1 PDE4D UBL4A CHTOP TLE3 COPS6 LSM14A PDE12 STUB1 ATP5PD NSUN4 G3BP1 CA3 PTER POLR1C COX7A2L CP GSK3A RPS25 SKIC8 FUS NOC2L FAHD2A MATN2 TBC1D5 SRSF11 ATXN2L SEC16A RPRD1B MAP2K6 USP39 SLC4A4 PYCR3 MGAT1 HSD17B12 PAIP1 FAAH ATP1B3 MUC2 SELENOP CPNE3 RIC8A LMNB1 MYO1B MT-CO2 PKP2 NCOR2 EIF2A PODN OPA1 PTPN6 STAU2 VDAC1 DYNLT1 BABAM1 HEXA BCL2L13 PSMA4 PMPCA EIF2S3 LSM3 PRDX4 APPL2 RPL17 HOXB13 PCNA TSNAX ENOPH1 MAPRE1 RPL7A GLRX3 SYNM ACSL3 RNF20 ATP8A1 SNF8 ATP5MG DIAPH1 DEK MARK2 NUP214 APP FAM3C PARP9 ATP5F1A GUSB GLUD2 PGAM5 ARFIP2 CLSTN1 CPT1A DOCK7 NDUFB1 SLC7A1 UBQLN2 CNP SPON2 EBNA1BP2 ECI2 SARNP LRRC41 MGST3 ILF3 PDLIM3 PPM1H MAP1B ALDH4A1 SEPHS1 COG6 HM13 TBC1D10B WASF2 PRPF6 PRRC1 SMS PDXK SART3 GSPT1 TST TUBB8 SIRT5 GSN ALDH1A2 HDHD3 NDUFS8 LRRC40 ACIN1 PHKB MRPL3 EGFR ATP6V1H PSMD12 OPLAH SNRPA GNAQ KIF13A PBLD AASS GNPNAT1 ZMPSTE24 MRPS31 AIFM1 NAGA ABCF2 SPCS3 TXNRD2 SKIC3 GORASP2 HMGA1 SNRPE CBX1 SEC24C VTA1 TBCA HNRNPA1 SGSM3 ARFGEF2 GCLM BCAS2 LBH RBM39 COMMD3 PNN MYL4 IMPDH1 SGCD PDXDC1 EIF3J VWA8 EIF4G2 PSMD8 AGFG1 PTK2 TTC38 CAMK2G ARPIN CD63 DNPEP GALNT2 CPSF7 CAMK2D DHX32 MYEF2 AAMDC DDT RPL32 DFFA RAB3A GOLGA4 TBCD CBX3 NECAP2 B4GALT1 RPL6 TPD52L2 XRCC6 TBC1D4 TM9SF1 SETMAR BASP1 RDH14 NUP160 EMILIN1 FNBP1L DPYSL2 SIN3A DLD MBD3 NDUFA7 ENAH HNRNPF HEBP1 GNA13 NDUFA2 NAMPT NT5E ACAA1 PREB DNAAF5 LANCL2 TRA2B EIF2S2 VDAC2 EIF5B KARS1 CRYM MAP7 ACOT7 PTGS1 GRPEL1 IARS1 BTD MRPL11 ILKAP CARHSP1 CARS1 CTNNA2 AP1B1 MRPL46 IDH3B NTPCR HSD17B10 ANKFY1 CD2BP2 LYPLA1 NCSTN NAPA ENY2 ACTN1 ENSA UNC45A ECI1 HSPB7 NDUFA13 TIPRL GLO1 BOP1 ALDH5A1 WASHC5 RPS4X NUP62 MRPL38 PCK2 ARL1 CSNK2A2 PACSIN3 PDP1 YWHAG RPS27 THEM6 ASMTL GNAI3 SMARCE1 RCL1 CMAS PPL MAN1B1 UBE2M EIF3C COA6 PSMD2 CTH COQ5 HUWE1 SF3B6 ALDH6A1 TRA2A EEF1D DPY30 USP7 PSMB6 LYPLA2 CYRIB CPD TPD52 BDH1 SAFB BCKDK LAMTOR2 SUPT16H RPL31 ATP1B1 MFGE8 BTF3L4 AP1G1 RCC1 VBP1 PRKACA NEDD4L BRIX1 MRPL37 SYPL1 TSN DDX21 PITRM1 SLC27A2 ATL2 CALD1 PSAP TP53I11 MRPL12 PPFIBP2 DBI VWA1 TCOF1 MYO5C ADI1 MESD COASY SCARB1 CKMT1A CHMP6 SEC63 AGTRAP TMEM179B FARS2 ITPA SCRIB TSTD1 PPP1R13L PRPF19 WBP2 FAM114A2 PSMB10 KLC2 RBBP7 VPS36 RSRC2 VPS52 NBN OSBPL2 MCRIP1 SIAE AP2A2 RBM12 MMAB AP1S1 PDCD5 LSM6 CCT8 YBX3 ACBD3 HID1 ADAR DUSP3 GPHN RPL13A FBP1 PSMB1 ETHE1 APOE CBX5 SHPK GTF2F1 SRSF4 CUL4A FEN1 KRT2 EIF3I LIG3 PPP2R5D NCEH1 EMC2 UPF1 ARFIP1 HDGF CUL5 HTATSF1 B4GAT1 RPL37A

Column: mmc14.xlsx-Table_S4A-Table_S4A_400_proteins_selected_by_random_forest; mmc14.xlsx-Table_S4A-Unnamed_6
Caption: Supplementary Table S4PCa biomarker discovery. A. 400 proteins selected by random forest. B. DAVID enrichment analysis. C. 86 shortlisted proteins
Genes (398): IARS2 ACSL1 PCCB NCAM1 KHDRBS1 ATP9A LYPLA1 EIF2B4 CPSF6 ATP5F1A AIMP1 ACSM3 PNN ALDH18A1 PPL TMED2 CYB5B MMUT ECHDC2 EML4 PRPF19 NDUFA9 SNRPD2 SF3A1 SMU1 CPD NCSTN PDE12 PSMC5 U2AF2 FARP1 MRPS7 ARCN1 PRPF31 CPSF7 MYBBP1A SAR1A ARF6 ANK3 HSPD1 UAP1 ENOPH1 EIF2S2 PSMD13 PYCR1 CCT8 HMGB3 AARS2 API5 EMILIN1 IGF2R PPA2 MATN2 SSR1 PNP GSS GCDH NOP56 PPM1G FAM120A COASY MPST SRP72 SGSH SNRNP40 HIBCH MTDH NCBP1 RMDN1 COPZ1 RPL18A SKIC8 PMPCB VCL ANXA6 GNS SCRIB SRRM2 RPS6KA3 HSBP1 MCCC2 SUCLG1 NSF NTPCR ECI1 FLNA RPRD1B GUSB TCP1 TARDBP RBM14 APPL2 EIF6 MIA3 PSMD7 CRAT GGCT LUC7L3 TPD52 GBF1 PSMB4 TST G3BP1 MPI SLC25A1 DKC1 RPL32 ADPRS DDX39B GMPS LDB3 LYPLAL1 DDB1 RSL1D1 PSMD6 ECPAS GSPT2 COPE PDXK CPE CTNNA2 APIP GNAI3 LETM1 CTPS2 ACACA SRPRB SIAE MCCC1 SORBS1 MDH2 BTF3L4 NARS1 SRP9 COPS2 ATP2C1 MCAM TM9SF3 RAD50 KHSRP PRMT5 GALNT7 RAB1B ALDH6A1 VWA1 WDR77 HEATR1 DCXR STAU1 SEC16A PFDN5 SAR1B SPTBN2 LDHB SCFD1 TOLLIP ABHD11 SAFB TFAM ADK PFAS THRAP3 TARS1 TTLL12 RBM47 ARL1 ALCAM RAB3D DHX30 DARS2 MYH11 AFDN GSTT1 DDX5 TNPO1 SLC25A11 ARL2 RANGAP1 XRN2 SF3B1 RBBP7 CSTF3 CNOT12 EXOSC2 NOP58 BUB3 MOV10 GOLGA3 TPR NT5C2 HINT2 TPP1 PCNA ECI2 NAMPT LAMA4 UBA6 EBNA1BP2 RDH11 DPP4 LMOD1 SRP68 LRPPRC NIPSNAP3A CA3 HSDL2 GPX4 ACTL6A KARS1 FECH ATP1B3 CLPP COQ8A DSG2 BCL2L13 RANBP2 PAFAH1B3 SLC25A13 DLG1 PCCA ABCE1 NEDD8 SRSF4 GLB1 SND1 RCC1 PSMA4 SFXN1 LONP1 MAN2B2 RPA1 ATP1A1 BASP1 NUP155 DOP1B STX7 ATP6V0D1 RPS4X PSMD12 DLD MRPL52 GOLGA2 TBCA DDX42 PKP3 ABHD10 CTNND1 PSMA1 ATP6V0A1 NHERF1 GAR1 HNRNPK SPON2 ACADSB SRP54 OXCT1 DNAJB1 IARS1 BDH1 UBTF SMARCC2 FASN KRT8 IMPA1 NDUFB8 DIABLO SF3B6 PSMB5 ERGIC1 SQOR MRPL13 ACSL3 ME2 EFTUD2 ITPR1 MYEF2 COX5B RPL19 FBP1 CES1 TNS1 POLDIP2 RPS3 NSUN2 TOMM40 ABAT PNPT1 YBX1 PYCR3 NECTIN2 PLD3 EIF3L NME3 LARS1 GSTZ1 ABCF1 GFPT1 ASRGL1 ETHE1 AIFM1 PODN RPS17 FLNC EIF3K SLC3A2 MAN2B1 BCLAF1 PSMD4 CHDH DPYSL3 EPS15 AP2A2 HSP90AA1 BCAT2 ACAD8 PGM2 GOLM1 NDUFS3 EIF5B RPS21 C1orf116 HSPG2 CKMT1A BCKDHA RPL17 FUBP3 FKBP3 SRSF2 ACSS1 USP7 SCP2 SGTA PSPC1 TXNRD2 RAB25 TKFC ARFGEF3 ACY1 THOP1 CMAS UPF1 TXN2 RAB27B GLYR1 ATP5MK DTYMK ARFIP1 CYCS SNRPC SYAP1 IQGAP2 BAIAP2 CAB39L TIAL1 HSD17B12 NDUFA2 LRBA C8orf82 MAOA FUCA1 PGM3 RAB3B ATP6V1H TLN1 ABCC4 CAVIN1 APRT TRPM4 CPT2 PDLIM7 SEC23B LAMTOR3 GFM1 TWF1 CTSA CDH1 PGM5 CNOT1 OSGEP SEC31A NUP62 PTRHD1 PITRM1 TCOF1 DDI2 GSPT1 TIMM13 CANT1 UBE2M RPL4 AUH TM9SF2 EIF4E PDXDC1 KDM1A RPLP0 EPDR1 HID1

Column: mmc14.xlsx-Table_S4C-Table_S4C_86_shortlisted_proteins
Caption: Supplementary Table S4PCa biomarker discovery. A. 400 proteins selected by random forest. B. DAVID enrichment analysis. C. 86 shortlisted proteins
Genes (85): HSP90AA1 NDUFB8 VCL MDH2 ATP6V0A1 GMPS NDUFA2 SPON2 PDXK CYCS AP2A2 KDM1A DLG1 NECTIN2 FBP1 DCXR PNP RAB27B PSMD6 SLC25A1 SLC25A13 SGSH ADK TPP1 PGM2 NT5C2 ME2 MAN2B1 IGF2R UAP1 TLN1 PSMD13 ALDH6A1 PSMD7 COX5B CTSA GCDH PGM3 GFPT1 RAB3D ACSL1 ENOPH1 GLB1 SUCLG1 NDUFA9 PSMD12 COASY HSD17B12 DTYMK CANT1 ATP6V0D1 IQGAP2 APRT ACSL3 GNS HSPD1 GBF1 FASN LAMTOR3 TOLLIP FLNA CCT8 GNAI3 ABCC4 NAMPT NCSTN KARS1 MPI ATP6V1H MCCC2 PFAS ACSS1 GSTZ1 GUSB DLD NDUFS3 EIF6 RAD50 ATP5F1A SCRIB NME3 APIP CTPS2 FUCA1 ACACA

Column: mmc15.xlsx-Table_S5C-Unnamed_1
Caption: Supplementary Table S5DIA data for DLBCL cohort . A. Clinical information for DLBCL patients (19 DLBCL patients and 18 healthy controls.). B. Sample information. C. Protein matrix. D. Differentially expressed proteins. E. Peptide Matrix for reproducibility analysis
Genes (227): S100A9 CFD HBA1 B2M JCHAIN PIGR C1R CD44 SAA4 CPB2 SERPINF1 MELTF F13A1 ALB APCS C6 ITIH1 C1QC GPX3 TCN1 PON1 CD109 CPN1 AMBP CFI CLEC3B IGFALS C1QA CFP APOA2 PI16 LYZ SOD2 CFHR3 AGT TGFBI QSOX1 APOH AFM HPX APOC2 F11 THBS1 HLA-C FCN2 MST1 HBD PLTP ORM2 MYL6 PRG2 SERPINA3 IGL FN1 SIPA1L1 FLNA APOB CFHR1 KRT1 NRP2 FGA C1QB HBB C1RL SERPINC1 KRT18 ATP5F1A MYH11 GAPDH CRP TMEM256 A2M HRG HABP2 CPS1 SLC25A6 RBP4 HSP90B1 GPLD1 SERPING1 APOL1 F5 PGLYRP2 PLG NRCAM PRG4 FERMT3 CDH13 ITGB3 APOC1 SERPIND1 HP ALDOA F13B CLU C8B CA1 SHROOM3 NID1 SHBG FBLN1 F2 SERPINA7 VWF ERAP1 GC APOA1 FCN3 APOA4 F10 F12 CFB TLN2 ITIH3 CD5L CFL1 LGALS3BP CKB TLN1 LYVE1 LCAT APOF CFH ACTBL2 KLKB1 CPN2 FCGBP APOE HNRNPH2 GSN C1S IQGAP1 MYH14 TG ACTG2 CTSD FLNB CALR LUM CP BCHE C5 CFHR2 C3 CNDP1 APOM PPBP LBP EFEMP1 SERPINA10 CD14 HSPA5 LAMP2 BTD PROS1 ARG1 CA2 C2 SERPINA4 ECM1 ACTG1 IGLL1 TF KNG1 GGH HPR C4BPA LMAN2 PRSS3 SAA1 APOD C8G SELENOP HSPA2 UBA1 EPPK1 TFRC TUBA3E HNRNPA1 LRG1 SERPINA1 HNRNPA2B1 EGFR LCP1 ITIH4 F9 PZP IGFBP3 VTN ORM1 LPA SERPINF2 HSPA8 CAT S100A8 MASP1 SAA2 VIM COL6A3 SERPINA5 C4A C9 FGG FBN1 C4BPB AHSG GOT2 TTR LAMC1 CST3 ATRN APOC3 PTPN13 A1BG C7 C8A RPS17 LRPPRC FLG2 LDHB SERPINA6 ACTN1 SERPINA2 PROC C4B FGB ITIH2

Column: mmc15.xlsx-Table_S5D-Unnamed_1
Genes (22): CD44 F9 BTD LRPPRC PPBP QSOX1 NRCAM CA1 SERPINA10 B2M GPLD1 EFEMP1 C9 SERPIND1 SAA2 SERPINA3 GAPDH SAA1 HLA-C LRG1 CRP TLN1
